Gene lists read by software from the paper's tables and supplementary files (Rummagene). Names were converted to human gene symbols, whatever the organism studied; row order is not kept.

Genes (16): MMGT1, KIF14, SLC25A1, RANBP2, CDCA2, LEMD3, HLA-B, DDX10, CYP1B1, CLK1, SLC3A2, ICAM1, RAB9A, PI4K2A, HLA-A, RBM15
Column: cells-08-00949.nxml--Gene_Symbol
Caption: differential proteomic analysis was carried out comparing ESCC cancer stem cells and non-stem cells (**Table 1**)  List of proteins that are reported to be overexpressed in ESCC cancer stem cells and found to be overexpressed in Het1A-8M. (+ implies overexpressed. Previous studies do not report a fold change value)HLA-BICAM1HLA-ARAB9ASLC3A2SLC25A1MMGT1PI4K2ACYP1B1CLK1LEMD3DDX10RBM15RANBP2KIF14CDCA2

Paper: PMC6770059
